Paper: PMC10899521
Gene lists read by software from the paper's tables and supplementary files (Rummagene). Names were converted to human gene symbols, whatever the organism studied; row order is not kept.

Column: DataSheet1.xlsx-Sheet1-Tumor-miRNA-Pathway_Database
Genes (406): COMMD5 PLP2 ATP6V0D1 PTPN12 CHSY1 LEPROT CDON HIPK3 SORCS1 ASB1 JAZF1 C2orf68 DRP2 ZCCHC24 ZC4H2 GNAQ BEX3 NOX5 AP4E1 TYRP1 PRRX1 CEP41 C1GALT1 RASSF5 APEX2 UBR4 SND1 ZEB1 GABPB1 FSTL3 NFE2L1 TPD52L2 ZBTB3 SPECC1L PANK3 KLHL28 ZNF772 PTBP3 KLHL42 PCSK6 MSN PTPRE ZNF626 CYBRD1 BRWD3 GPCPD1 PRKAG2 RAPH1 ASPM AKT2 ZNF460 GRIN2A MEF2A CD96 HSPA9 STARD4 RBCK1 FBXO28 DUSP6 CAPN6 ZWINT ZXDA PHF6 GXYLT1 RBM39 BCAT1 PCCB PNP BCL2L11 SLC19A2 CDK6 PPP1R3B TUB ECE1 PLEC PDXK LRRC1 ACTB KANK1 EYA2 CD1D CYCS PTPN1 NCMAP ANP32E DDAH1 CDH11 MAGT1 YAP1 B4GALT1 PITPNA ALG2 AK2 TEAD1 PARP16 CNTF ELK4 SIX4 RNF41 FXN PRPF40A LAMC1 AGO1 SRPK3 EYA1 GJD2 CDC73 STAT3 IRAK3 SLC40A1 NAP1L1 SNED1 SOD2 SERTAD3 S100PBP NKAIN2 METAP2 ETS1 SOS1 CAV1 BLOC1S6 NFIA NR3C2 CREBRF HPS4 SRGAP1 ZNF449 EGR1 LRRC40 PRKG1 NAV2 STC1 JAG1 RNF125 ARSG WSB1 RNF216 GLI3 ZDHHC20 ZFP69B STAU1 NT5E LMO3 SCN7A FZD4 NRAS RREB1 RAX PALLD SLC10A7 ZXDB GCH1 MN1 FSTL1 FAR1 SP1 SSH1 USP2 PTTG1IP HGSNAT XYLT1 ERBB3 CCL2 RYK KCNE1 SH3PXD2B SETBP1 TNNI1 ARNT2 ARHGEF26 MED20 RYR1 ODF2 CARNMT1 SERPINB2 GLRB NR3C1 ZBTB7A ADSS2 C4orf46 BAHD1 VAMP7 BTC PABIR2 CD151 MYH9 MMP2 AMOTL1 BLOC1S5 H2BC21 RYR2 ABL2 TNFRSF11B SLC25A1 DIAPH1 GCDH LANCL3 COL12A1 EFCAB14 RAB27A AFF4 NRP1 RNF213 B4GALNT3 POC1B-GALNT4 PAK3 MRPL49 AMMECR1 PTBP1 TIA1 SYT14 EYA4 CTDSP1 PRLR STK4 SNX18 ALG14 PTPN14 SMIM13 ASPA IGF2R SPOCK1 LMNB1 EGR2 HIPK1 COL13A1 HEPACAM GJB2 SFT2D3 QKI SRSF6 MAZ DYRK1A CHODL BRWD1 SLC9A9 PITPNM3 LRRC58 NFIC RELA SLC16A1 PI4K2B ATP7A KCNJ12 DNAAF9 TNFSF15 CDK4 OAS2 LIPE BPNT2 NEURL1B ARVCF MARCHF7 SPTLC2 PANK2 CTDSP2 NEK9 C9orf72 PLIN3 MTDH PDS5A ANTXR2 RO60 BSN CARS1 HIF3A STT3A VIM NUFIP2 SLITRK6 KIF2A SLC7A14 SLC24A2 GALNT4 CCND2 LPCAT3 SMOX SNAI1 TPK1 FAN1 DHCR24 LY6E KLF6 RNF128 SDE2 VCL CTNS HDLBP TIPIN SRP72 SLC35F5 CHIC2 SPRTN MUC15 GTF2E1 QNG1 RPL19 CELSR3 VANGL1 PAFAH1B1 MYH10 HEPHL1 TBC1D13 CHST4 HYOU1 TFRC SLC71A1 HIC1 ICMT CFL2 MYADM CERS2 SNX13 PEAK1 MITF CYP2U1 LEMD3 SPPL2A RHOG CPOX PLLP AURKA DDI2 KCNJ2 HDAC4 SOX9 SEMA6D FRMD4B ZNF678 EPHA7 DSG2 QRFPR BICC1 TRIM45 TPR PRKX INF2 LAMP2 SNAI2 KLHL18 SH2B3 CERT1 SMAD5 NFIX MYO10 CLMP OTUD1 SLC4A2 RNF146 ADRB3 MYLIP LYSMD3 ROCK1 CKAP5 AFF1 CTSH SCN4B SLC26A2 HBS1L BEND2 SMARCAD1 UBA6 KRAS DDX52 IFNAR2 PPARA ITGB3 TBX22 SLC71A2 MDFIC SCAMP4 PDGFA KLRK1 PDE10A ARHGAP1 MED12L RASSF1 HPS6 LPP MED28 KRT19 PSMB5 ZFP36L2 MAPK1IP1L NID1 CPT1A MAP2K4 HCCS GPD2 PNPLA2 TNRC6B PODXL UBXN2B BMPR1A NRG1 COL4A1 PRR14L ATL3 TMEM181 PTPRD PAPSS2 SRP9 MAN2B2 CAPNS1 TMEM41A ZNF507

Column: DataSheet1.xlsx-Sheet1-miRDB_Database
Genes (1645): ABCA2 RAD51 INSIG2 HRCT1 CLNK CLDND1 PLEKHF2 PMEPA1 AK4 C11orf87 NFIC EML6 UACA HSPG2 ANTXR2 ZNF678 OGFOD3 RXRA ELMO2 GSS PDE5A ZCCHC14 SUCLG2 TMEM267 VAMP4 COL4A4 TOM1 MTMR6 RHBDF1 PGM1 CASK STK36 SERP1 NLRX1 HDAC4 ITPKB MAPK1IP1L ANXA4 E2F3 HTR2C PGM2L1 RAB10 CACNA2D1 DMRT1 PIK3CG GATAD2B JAM2 SHC1 IREB2 MYH9 EPG5 NPLOC4 COTL1 RBM12 MYH10 KAT7 CTNS SLITRK4 DLX3 MAP1B SLC39A9 CDCP1 MIB1 FRS2 SNTA1 CCND2 MKX STK35 LPIN1 RANBP10 BMP2K CBL CMPK1 RAB6A MIDEAS KATNA1 ASPA GOLM2 SPPL2A WDR48 TWSG1 SPOPL PTPRJ DPY19L4 TRAPPC10 VSIG10 PPIF EGR2 ZNF503 NBPF3 PGPEP1 DGAT2 SCN2B NXN NAP1L1 EGR1 NUAK2 LIMS1 FMR1 SLC35F3 SLC31A2 TRIP10 SPOCK3 CDK4 SGPP1 LPCAT3 SORD STK38 MTR MYO10 TMEM178A SP2 INF2 HECTD2 ASF1A NRCAM CARHSP1 SRGAP1 BMPR1B PPFIBP2 ARFIP1 TECPR2 SDAD1 PRPS1 RAB11FIP4 ANXA11 HLF NFATC1 CDK6 PNN NFATC2 RELCH HIPK1 JAKMIP3 PCDH9 FKBP15 DOCK5 PROX1 GAB4 PUS10 ACSL1 SH3RF1 VANGL1 SLC5A3 RASSF3 ITPRIP TWIST2 MYO5B GTF2E1 ANKRD27 NRG1 SMOX FAM78A COMMD5 PAPOLG FBXO27 ACSS3 ARPC1B SQSTM1 MYNN BTBD1 POC1B BRWD3 TOMM34 TMLHE CPPED1 TBC1D13 ZNHIT6 LMF2 RAP2B CRTC3 SMYD3 STON2 CCDC198 SHE FAM234A MTCL2 AHRR SAMD4A ETNPPL EHD4 ZBED4 TLL1 CIBAR2 SLC7A8 PAN3 RASSF1 PEA15 PHTF2 TSKU SLC35B2 BAHD1 ARPC5 VIM MLEC GOLGA8H TEC SBNO2 KIF16B DYRK2 DAP IPMK GMCL1 TFAP4 SPATA31D4 AKT1S1 FXR2 PLXNA3 RUFY1 TENM1 RMP64 ACTN4 TBC1D9B F11R MBOAT2 MAP7 SCN7A CTDSP2 NBPF9 SIX4 RAB3GAP1 NRG2 PDCD6 SH3BP5L LRRFIP2 AMMECR1 NCOA4 MAPK14 PAQR9 ICE2 DDX6 AGPAT4 ROCK2 USP14 TMEM168 SHC3 IQGAP2 TRPS1 ARHGEF4 EDRF1 PPDPFL ZNF219 ENPP4 HEATR1 TSHZ1 CLOCK NIPA1 PLXNB2 BICC1 LDLRAD4 CST9 IFT56 MARVELD1 BCL2L11 KIF13B ATP6V0A2 UNC5D TRIM36 RAVER1 LPP RASGEF1A KIN C2orf68 WIPF2 RAD51AP1 ANXA8 VCF1 USP45 DNASE2 SLC50A1 XYLT1 NBPF14 NHLRC2 B4GALT1 MXD1 WASF2 SLC34A2 E2F5 SLC31A1 ELOVL5 TNFSF15 PGM2 CBLN4 OSBPL6 GARIN1A CTSH BPNT2 NUMA1 ZNF608 AKT3 RNF135 C2orf69 CLIC6 EZH2 MTM1 SLC25A39 SLC27A1 LRFN1 IL9R BTD PIM1 RIPK4 DNAJB14 ITGB1 SLC25A30 TSPAN15 SVIP RFX4 TRIM29 LCLAT1 NTAQ1 FA2H SGMS1 MAGEA12 GATA6 LEMD3 TP53INP1 FBXO17 CREBRF PIKFYVE SH3PXD2A DNAJC25-GNG10 RPIA COLEC11 POLR3G MTMR10 CADM1 HIPK3 SLC2A13 VWA8 CHP1 TCTA CUX1 ANKRD44 TMEM143 PPARA CCDC174 STK4 NR4A1 CAV1 CCND3 TXNDC9 ZFAND3 MLXIP NECTIN2 ACADVL RREB1 TJP1 PHF19 LAMP2 EOGT TYK2 NIBAN2 QSER1 DLX2 EFCAB14 MLLT3 FHIP1A PTDSS1 ZKSCAN4 TRIM49 SEMA5A LRRC57 TRIM49D1 ZBTB35 QKI SASH1 ASPRV1 RYK SUSD6 LMBRD2 ELK4 NBPF15 HIVEP3 ITPRIPL2 L2HGDH PDE4B PRDM2 ALG9 SNTB2 CHRD MYH11 FERMT2 DCUN1D5 SEPTIN9 ATP7A FMOD FBXO42 PUS7 LIMCH1 ATMIN RHOQ UBE2G1 INO80D FCHO2 TPD52L2 SPTY2D1 WNK2 ENY2 PNPLA2 RNF114 ENAH RNF19A RALGAPB PHKA1 USP48 PLEKHH1 SLC7A14 FARP1 PSKH1 TSPOAP1 NPTN LNX2 SDF2L1 SLC25A20 SP3 TRIM45 TDRP XKR8 ADCYAP1 ELK3 UPF3B PGF SCAF11 AOPEP TET1 LEPROT INTS6L PLOD3 MDFIC SLC35F5 SERTAD2 UBN1 KIF3A SLC29A1 FXR1 ECI2 AKAP6 EPB41L4B CALU ORC2 FBLN1 EFNA5 RTL8A CASP9 CCNT2 ZFP36L2 ZBTB20 AFF4 POMT2 GNAL PARP16 EPHA10 ATF7 SLC25A37 ACP6 FXN EFNB2 ACAN SH2B3 SAP30L PML NR2C2 GLT8D1 SREBF2 NFASC GZF1 FAM76A LCP1 SHANK2 HMGXB4 TRAM2 ABT1 SGCZ JAKMIP1 UNC119B CTXN1 PCSK6 TRIB3 CDON TOR3A CCDC50 VAMP7 CCNY RAP2A MACF1 RHOG GAS1 FAM171A1 STRN MTMR12 GSTK1 RALBP1 PRR5L SLIT3 C9orf72 RAVER2 APH1B LIMD2 PAQR8 RNF125 DHTKD1 TMEM109 LHX2 USP2 IRAK3 CBFB ITGA11 GCDH PTPN14 CPOX TOX ACTR3 NUFIP2 GMFB REEP3 RBM24 PTPN11 SAR1B GRIN2A MYZAP NFAT5 CAPN2 TMOD1 RUFY2 FRAS1 MPC1 IQCE DENND4C SLC30A7 BACE1 MITF C3orf38 SESTD1 FLRT3 SNAP29 RAB38 MORC4 SLC22A5 ITGA7 CD1C TMEM134 HBS1L CCDC6 APEX2 DEPTOR GLCE CBX2 EIF2S1 CCAR1 QSOX1 AHR MINAR1 TNFSF4 MBNL3 TGFB1 NCK2 PRDX6 UCK1 TEAD1 KLHL28 MAP3K1 RB1CC1 SLC71A2 SLC44A2 RASSF5 BBX NEMP1 CLMP PDZD2 C5orf63 RGS9 UBE2O SLC30A4 CEP350 THAP2 ZNF706 ELOVL1 SEMA6A SLITRK2 HBP1 ATP1A1 SOD2 GLI3 CNTN1 SLBP ROR2 ITPRID2 ANGPT1 MAPK1 NID1 VPS35 ZMPSTE24 BACH2 GIT2 CACNB4 EMC3 SLC44A5 KCNB1 CLEC1A SDC4 NKAP SMARCAD1 OSBPL8 MDGA2 DCTN4 PEX19 OSBPL10 ZNF451 IQGAP1 CAPN6 SDC1 TDRKH PCGF5 CHD1 NLGN4Y CPB2 ARHGDIA TLN1 KIF26B TMBIM1 LIF PHACTR2 FKBP1B GRIA4 GAB2 DAPK1 SLC35A3 YME1L1 DFFB SLC9A9 PARP8 PGAP1 CLDN11 MYLIP AXIN1 TMEM178B SSR1 ICE1 CYB5A SNIP1 DENND1B SPATA31D3 GPR26 ARHGAP19 TSC22D4 TBC1D1 RNF128 ABCA1 SLC16A13 GPALPP1 LNPK RAPGEF1 RAB11A ASPNAT METAP2 LONRF1 PPP3CB FAXDC2 HS2ST1 DUSP3 CLVS2 SLC30A2 AK2 RARG ELAPOR2 PTER CDH9 PIP4K2C KCNT2 LRRC1 RALGPS2 CD151 MOCS1 ITGA3 UBQLN3 SLIT1 SSH2 TYSND1 TMEM126B ACVR2B CREB3L2 BCL6 SLC33A1 PPP1R3B CDH4 SRGAP3 DUSP6 YEATS2 CHST1 FZD4 SLC16A1 OSBP2 EFNB3 KIAA1671 NLGN4X GPATCH8 TMEM184B ARL10 DYNLT3 EVI5 CTDSPL ULBP3 EDEM1 ABHD3 SCAMP4 AKT2 NT5E UVSSA KIF26A SEC13 ALDH9A1 UBE2Q2 GLIS2 GMNC TJP2 RALGDS NRP1 COL12A1 CNTN3 TMEM128 GFPT2 PRKG1 FMC1-LUC7L2 ERF CHIC2 TFDP2 RCBTB2 RPP25L VPS37C AIDA PANK1 DISC1 IQCJ CMKLR1 EIF3B EYA3 DHCR24 CGN PDE2A NCKIPSD GNA13 RAB2A ZSCAN22 B3GLCT ETS1 TMEM117 SAMD4B IDE LRRC58 CLDN1 RDH10 KIAA1210 THRB EFHD2 HSPB7 OTULINL CHODL RPS6KA1 ZNF652 LAMB4 APBB2 C1orf21 CCDC121 AIF1L ZFP36L1 GGPS1 TAL1 PTBP2 EED FAM177A1 PLEKHF1 SUGCT ADNP2 RETREG1 GDAP2 ERMP1 SLC40A1 RRAS RALA UBN2 SFRP5 PTPRB GALNT12 ZKSCAN3 KIAA2013 RWDD4 APLN OLFM3 UBE4A DNM2 PDE12 ATAD2B PDE4D LIPE RPS6KA5 MARK1 GALNT9 ITM2C DAAM2 SOX8 JADE1 ALKAL2 PPP1R13L CYP2R1 RAB22A DEPDC1 THSD7B VPS37B GOLGA8M SLC25A38 SLC10A7 RRAGD NAA15 TNRC6B TMEM218 PCDH1 INSM1 IMPACT CDR2L CCDC28A MYADM BCKDHA CDCA7 GLTP SNX6 LYSMD3 GGA1 LITAF GNG2 ADAM19 HADHA SIGMAR1 GABPB1 CAPN1 UCK2 MED20 NR3C1 DLG5 MAP3K13 TAOK1 IST1 BAX FURIN ANGPTL1 EYA2 TRIM39 TRMT10A SYT14 CSPP1 MAN1A2 MYO1C RFX6 EEA1 RAB27A GNAI1 RAB34 AGBL4 CC2D1B RNF217 KALRN PAXBP1 PI4K2B MEF2A QDPR EPHA2 KCNA6 BTBD10 TMEM236 NYNRIN WIPI2 RAPH1 SYNPO2 CCN2 SP1 BICD2 RAI14 CEP152 KCNQ5 SERTAD4 IRF2BPL HYCC2 TRIM49C TMED1 SLAIN2 C4orf46 CEP85L SPDL1 ANGPTL2 IL11 NWD2 PTAR1 FLOT2 PKN2 IAPP GRB2 RIPK2 SLC5A8 GPHRB ANKLE2 STX2 BCL2L13 STX10 ADCY9 FAM174B JAG1 CCN4 MSRB1 G3BP1 NBPF8 FECH NEBL RYR2 SHC4 INPP5D OSBPL11 STOM TBX19 LEMD2 COL14A1 ABHD5 GALNT13 REEP2 CNTF SPTLC2 TMEM74 AKAP19 PRKAG2 GXYLT1 POGLUT1 GPC4 SFT2D3 TTC3 SVIL WTAP MSRA DMXL1 NBPF11 ANXA8L1 KCTD8 ARK2C CPEB1 RIOX2 OSBPL3 CHIC1 HEPACAM TOR1AIP2 WASF1 TMEM248 RERE ANXA7 HIF1AN CPT1A BCL2L14 MCUR1 TPCN2 H6PD CEBPA VEZF1 RBL1 SV2B SMCO4 SUCO IPO8 FZD8 NYAP2 ASCC2 MYORG BMF PAM SEPTIN10 SPECC1L CELSR1 SGPL1 PEAK1 ATP6V0E1 VSTM4 DGKH NBPF12 TRIM11 GTF2A1 SCAMP2 MCF2 FBRSL1 PIK3IP1 WDR44 BCL11B HTATIP2 AGPS ZCCHC10 TANC2 PHF8 KLHL24 RBM47 SURF4 OXSR1 GRIA2 IKZF2 RRBP1 CD164 ZMAT3 RAB3D OTUD4 ZNF687 SYPL1 FAM117A SPATA13 SSMEM1 MANBAL RNF213 CACNA1E HIVEP2 PRKD1 VPS4B CHST14 TADA2B NR5A2 PECR RAD54B KIF2A STEAP3 PRKAA2 CLIP1 PRPF40A SPRY3 CCDC177 SLC7A2 CRYBG3 CPD CD38 MYRF UBXN1 RFFL UHRF1 SFT2D2 ZHX1-C8orf76 AGPAT5 C2CD3 RBM8A ATL3 NRAS STT3A PPIE FAM133B MSRB3 USP49 BCL7A DCAF12L1 HDAC9 NMNAT1 DUSP15 PALM2AKAP2 DPH3 SLC66A3 TGFBR3 MAP3K3 TFEB SNX16 ACAP2 PLP2 GAREM1 USP30 GGA2 THUMPD1 AMMECR1L SERINC2 PPTC7 RFX1 ZNF449 PARD3 RNPEPL1 TMEM87B KATNBL1 PPP2R2A RASSF8 SLC35A4 KCTD5 ERMN NOL4 SLC9D1 KCNK2 CNOT11 ZBTB11 MARCHF8 ARRB1 FNBP1L PIGZ LDLRAP1 MDK DIAPH1 SPTLC1 KCNK10 BCL11A CD276 PTBP3 NKAIN2 CRAT MAGT1 CACNB3 RAB11FIP5 MAML1 STK26 HIC1 REEP1 FOSL2 PPP4R3B NEUROD1 IGDCC4 SLC7A1 GPT2 CAMTA2 GYS1 GALNT7 ANXA5 CELSR3 MTPN TWF1 IL17RD ZNF281 BLOC1S6 TMC7 PNP ANO5 PDIK1L TET2 EPN2 RBMS1 SAMD12 HRH4 DCAKD SLC38A12 KATNAL1 CIMIP1 LRGUK FNIP2 SLC4A8 PABPC4L BRWD1 USP38 FNBP1 ALDH1L2 MYO9A SNAI2 CCDC86 XPO5 ABHD4 HIPK2 AAK1 ATP13A4 SLITRK5 FSTL5 PLEKHM3 CD200R1 DESI2 RTCB SMAD4 RBMS3 TEX261 TTC7A MAN2A1 FAM222B MYO1E PIAS1 PPM1F KLF4 DHRS1 POT1 OAF ZDHHC3 MARCHF3 PRRX1 RYR1 FAM133A ZBTB34 MED12L TP53AIP1 SLC17A5 KDELR2 ELOC ALG2 SLCO5A1 MICAL2 PRRC1 TMEM35B HS1BP3 ABCC3 CYREN SOS2 ELL2 USO1 SPINDOC RIMKLA SYNJ2BP RPH3AL XPO4 ARHGEF1 MYCBP ESRP1 ALCAM RBM20 PCGF2 CNKSR3 CDH2 CASC3 IFFO2 ADAM22 SCD CDCA7L TBC1D5 KPNA3 SRSF1 COL5A1 SNX18 HADH TLE5 ZNF3 EN2 EFHC1 ACAA2 LMNA TUB MTDH ERBB3 DPP4 NRP2 GOLGA8N DLX5 DACT1 MECOM MTCL3 RTL8C OPRK1 NFIB MATCAP2 SEMA6C LAMC1 PLEC CYCS FAM53B ADAMTS6 MAPRE1 PRDM15 TMCC3 DENND6A ABCD1 CNN3 FRMD8 PTPRZ1 RIF1 OSBP SLC15A4 DSC1 KIAA0408 SNX4 NIPAL2 ASB4 RAB21 AP1G1 SREK1 SLC9A2 FAM81A KCNJ2 IFNLR1 HDAC5 PDLIM5 TUBG1 PALLD RNF216 ZWINT PARP9 KANK1 TOM1L1 CDYL2 AFF1 GSN MAT2A TACC1 SPCS2 ARFGEF3 NME4 DNAJC1 CALCOCO1 PTPN9 NAP1L5 TMEM129 PHLDB1 AHNAK ZNF528 SLC1A4 ABCC4 KCNA1 RELA TBC1D20 WDFY3 UBE3A CPNE5 MRPL49 STX17 KLF6 CEP43 ESYT2 HEBP2 CDC73 RHOU NEURL1B ULBP1 NBPF1 COL4A1 FAM120C FAM78B DMD BARX2 MARCHF7 PRLR TMEM150A ZCCHC24 LMO4 CASQ2 TARBP1 ATXN1L RHBDL3 GRIA3 LRCH4 CXADR PHF6 TRAF3 NUP210 BAZ2B FOXQ1 ANAPC7 RNF144A CDK13 GPD2 ZNF69 SPRED1 ETNK1 PTPRE EDNRB NEK6 NSUN2 CLMN SUMF1 PPP1R3C LMBRD1 GALNT10 YIPF6 PRR14L RRP15 WIPF3 TLCD3A TBX22 SLC26A2 MIGA1 GPAM SRPK3 LZIC NBPF20 PRDM13 MYRIP PAPSS2 ROCK1 ENDOD1 EPHX4 CYP2U1 CCDC71L SRSF6 MLANA GNA14 MGAT4A KCNJ12 NR4A3 BEND3 VAT1L SCML4 DLL4 NXT2 ARG2 SIK1 MED26 THBS2 DIPK2A FAM76B ABTB3 ZBTB6 FGD5 USP32 NEK9 SMARCC1 WIPF1 CERS2 VCAN GNG10 ADIPOR2 PNKD CPA3 HIVEP1 SEPSECS ETV1 RYR3 COA4 PCDH19 RAP1A ECE1 DNMT3B ATP2B4 BTG2 HLA-DPB1 TCF3 EYA4 CERT1 LUC7L2 ZKSCAN8 ENTPD5 TFCP2L1 ARHGAP28 UHMK1 SOS1 SH3PXD2B NAV1 RLIM STAT3 ST3GAL1 NFIX CTNND1 JAG2 SEMA6D ZNF559 DDX3X OTUD1 MAPK4 MYLK2 AP1M2 SPOCK2 PARP14 MAP2K4 TSEN54 PPP1R12B CUL5 INTS15 PTPRQ CTDSP1 PID1 VSNL1 DMRTA1 PURA LMAN2L MTX3 FSBP C9orf152 RCOR1 YOD1 MAP3K2 FBXO38 FSTL1 PGRMC2 KIAA1958 STMND1 BCO1 PDPR FRMD4B KCNJ6 RIMBP2 FZD5 ILDR2 LARP1 TSPAN6 LMO3 C1GALT1 PTTG1IP PLIN3 PRTG PITPNA SUB1 IL7 DSG2 VAT1 RAD17 DPY19L3 ZNF2 CRCP NAPEPLD ULK2 SMAD5 RNF141 SHPK RALGPS1 ARMC1 POFUT3 ATF7IP SH3GLB1 ADSL ARFGEF2 TMED10 RAB11FIP1 ARHGEF37 PTPRD ARL13B CARNMT1 BMP6 CSTF3 GRID1 MXD4 SUCNR1 PCDH8 ADGRL1 RFX3 FCHSD2 SERTAD3 KLF15 PIEZO2 STARD7 CCDC25 ZRANB2 PPP1R3D SCN4B NHLH1 CPNE3 GLRB ADCY1 SCN2A MTF1 TNFRSF11B NUDT3 FRMD6 MGAT5 SKP2 KAZALD1 FPGS NR1D2 SUGT1 RTTN SESN3 KLLN ITPR3 THOP1 USP1 ZBTB7A FNDC10 TPST2 RPS10-NUDT3 SH3KBP1 TRAF6 RSRC2 GPR37 NFIA SNCAIP GDAP1L1 BCAT1 SSH1 ERN1 WNK1 SLITRK6 G3BP2 AP3M1 PALM TENT4B PTPN12 SNX30 AMOT YTHDF3 KIRREL1 CCDC89 IL6R VKORC1L1 PLSCR3 SDK1 MEIOC IFRD2 CASKIN1 TRIM48 DNAJC22 BTBD7 E2F6 MCU SGK1 CMTM7 VAMP3 NEGR1 SLITRK3 NECAP2 PTPN1 LRRC31 SLC13A1 OVOL2 MROH1 DIP2B MECP2 METTL16 SWAP70 USP6 FAM219B SLCO4C1 AURKA KDM4E AMOTL1 EPHA3 KCNK9 EPS8 LRIG1 FSD1L SNX2 P4HA1 PABIR2 KIAA0040 PIK3CA CACUL1 STIMATE FBXO30 CHSY1 ARL5B PIK3C2A FAM199X TTL FLOT1 NR3C2 GCH1 TMEM41A NACC2 ZNF189 RPS6KB1 SH2D4B TAP2 LRP6 MOB1B PTBP1 PLCB1 FAR1 C1orf74 GRIN3A CCR10 EYA1 TRIM49D2 TXNRD1 XKR6 XRN1 CADPS PCYOX1 ZFR2 KANK2 RBM33 SELENOI FRMD4A CNEP1R1 SLC35G1 CMTM4

Column: DataSheet1.xlsx-Sheet1-MiRWalk_Database
Genes (2237): PPP2R2B PPP2R3A MSL3 CFAP68 CHTF8 FBXO17 ZBTB43 DDA1 PAFAH2 CCSER1 KLHL33 NEDD4 PSEN1 FAM78A ZNF517 TTBK1 CYP2S1 SLC25A4 ASH2L TAMALIN MYO1D MYBL2 DPP9 GLT1D1 PPP2R1B FKBP5 CDCA7L AAK1 METTL2A C14orf132 CBARP DSC2 PCDHA5 PRKAA1 C17orf113 CMTM7 ASH1L FER MAP2K3 ZNF182 GPR176 PCDHA11 NF1 ODF2 ZNF721 NUDT16L1 ARHGAP24 YPEL1 LRGUK NRG3 ZBTB18 RPP14 DAB2IP RGMA IST1 WTIP STK24 GAB2 RPL28 DDI2 FASLG ID1 ACSL1 RALGPS2 EPGN BTK SPPL2A ONECUT2 OR2B11 CACNG8 FAM89A ZNF546 CALML4 SIRT4 ENOX2 GFER SMPD4 CDK9 LENG8 INO80D CPNE5 ARL17A SLC29A4 CUL3 NUDCD2 MYT1L HTR6 TIGD5 IRAG1 ZNF778 ZNF667 FMO2 ZNF705A PWWP2A PLTP KLHDC2 PARP9 ENPP1 SLC48A1 ARFRP1 CAB39L FAM167A TNFRSF11A PPTC7 TMPRSS11A NKAPD1 ZNF362 UBXN7 KIFC1 CYB561D1 HEATR6 CXXC1 THRA MMP17 PDE8B ZNF319 IQCH A1CF BLNK CERS1 SNX18 TP73 ZNF346 JAG2 VGLL4 EBI3 CYSLTR2 AADACL2 SLC16A7 CISD2 EDA TBX19 DIP2C ZNF441 PPP1R12B TAB3 SRSF10 MFN2 RUNDC1 PCDHA1 LPO FSTL1 SLC2A11 SORBS1 ZNF106 CAMKK1 SIAH1 C1orf21 SH3BP5 ANKRD13A ZSCAN26 HNF1A BMPR2 BNIP2 ST6GALNAC5 TRA2B LHFPL4 CAVIN4 SLC7A1 RGS17 TSC2 FLVCR2 IVNS1ABP MARCHF8 GSK3B METTL22 FOXF2 PSD4 FADS6 TSHZ2 TADA2A VPS53 HDAC5 TNS1 TMEM169 IFT22 LOC102724250 ZNF197 CNDP2 NFATC2IP EIF4A1 HPS6 MID1 SLC1A2 PIGV SERPIND1 CLIC6 GRIK2 ZNF641 TMEM50B RGPD6 SH3PXD2A RAD9B PCDHAC2 KCNAB1 CLEC18C TESMIN SLC50A1 ADGRG4 SLC6A2 ZNF660 LVRN NEU3 TRAPPC6A CHMP1A PCDHA12 NOS1 C4orf50 MOCS3 EPHB2 GRM4 XRCC2 SH3TC1 LYPD6 BCL9L UGT3A1 NTRK3 OR10H5 SUPT4H1 ERVH48-1 CEP85 CIITA GEMIN6 VPS26B CARMIL1 GUF1 EED ZNF699 CYP1A1 CHST4 GOLGA2 SMIM15 DMPK TUSC1 VPS29 JHY UHRF1 MBOAT7 RPE MIER3 AGPAT4 EIF4G1 SLAMF7 MAPKBP1 LARP1 TTC23L GIMAP8 HPSE2 VSIR FSD1L CCNG2 NOVA2 C11orf58 ATP2B1 PXN TCF23 ADRA1A ZNF497 TMED7-TICAM2 ZBTB14 LONP2 SRMS CPSF6 XCR1 BAHD1 TAGLN2 SNURF KCNJ16 TMEM8B PIP5K1C CD8B2 SFT2D2 BOLL SAA2 SBF2 MCOLN1 NUB1 NMNAT1 BORCS7 PHLDB2 RND1 RGPD3 SMARCD2 WDR35 FAM133A ZNF180 ATAD1 TTYH2 NSD2 AGO3 PI4KB CBFA2T2 UBFD1 ACSF3 FGF13 POLR3H GNAI1 TEX13D RMND5B AKT3 TDP1 DNAJC15 SDCBP2 HNRNPU FUT4 PRKAR2A SMAP2 PROSER3 PGBD4 CYB5D1 TTF1 FNTB ZNF280D HOXD12 METAP2 RAB35 PEX26 PPP4C SLC25A17 KCNJ5 MED6 SPATA6 EIF5 ATF6 NAALADL2 ZNF117 MRC2 LGSN FMR1NB SURF4 FMNL2 CD151 IRF1 LARP4 POU6F1 WRN CACNG2 LDAH APP PTP4A3 GOPC UBOX5 IFITM10 ZNF326 OR1I1 UBE2I TMEM213 UQCRB CHRNA3 GABPB1 ZNF618 PRELID2 RBFOX3 SNX1 ZNF449 ZNF217 PIWIL2 DNM3 TMEM255A OLFM4 AURKA RPS28 CDC42SE1 H2BC21 CCBE1 MAK DNAJC18 MCUR1 CC2D1B SLC16A6 MET SEC14L2 RSBN1 ODF2L SPATA33 SDF4 SHROOM4 CDK14 CASC3 EOLA1 ZNF440 TSPAN14 MAPK1IP1L HS6ST3 RPS6KA4 MED22 MIA2 ARVCF MEIS2 WDR82 SRGAP1 PPP1R3E TK1 CNOT6L FNDC10 DBNDD1 GNAQ STAT5A MRPL42 CSNK1G1 CBX2 SLC35E3 HIF1AN MMP24OS PRMT8 STAT6 OR2A5 NAMPT TCTA KDM5A ANK3 GPT HPCAL4 ATP13A4 SPMIP2 H2AZ2 RFC2 EHD4 MTX3 RPS6KA6 DTWD2 HM13 TMEM170A PCDHA9 ZC3H11B HAUS3 PRRX1 PTPN12 EYA2 PCDHA3 TK2 NAV1 FGFR3 RIC3 VPS37A METTL6 OR2T7 NFIX TAPT1 LONRF2 PTER DDX31 TFDP2 DLK1 ZNF343 CD96 GLUD1 GABRQ TRMU DNAJC21 BAX TMC8 POLR1D SIL1 AP4S1 KAZALD1 WASF2 PLCL2 UBTF TPGS2 BKGD LIMD1 ADCYAP1R1 CTF1 NUP155 CHURC1-FNTB LYPD6B GTF2A1 PAQR7 FAM107A ITPRIPL1 LYSMD4 LRCH1 NAA50 COL5A1 SULF1 RPL36A-HNRNPH2 PTAFR ASPH PLEKHA3 ZNF207 ADAT2 ZNF662 C15orf40 ZNF283 GRIN2A EYA4 DGKD PEX2 FHDC1 ARK2N SEC31A SYT15 TBC1D22A GAS2 DGKH VGLL3 RALY WSB2 CFL2 CX3CL1 RNASET2 MFSD2B IL1RAP KDM2A SIRPB2 TCFL5 MAVS CDC42 VMAC ZNF491 TGFBR1 GPANK1 FGF14 GATAD2A HPCAL1 TRAF3 LRRC47 ROCK2 HOXC10 IFIT1 YAP1 CPB2 PPIC LHX6 VPS18 ALPK3 PEG10 ALDH2 NSL1 SMIM19 NR2C1 TMEM263 SECISBP2L ATG14 SF3A3 RBP1 DNAL1 IP6K2 ZNF736 CCDC92 PTPN9 BLMH B3GNT7 LY6L FAM240A SEPTIN10 GDAP1L1 SLC2A12 PMVK CCDC43 TLCD5 DFFA TRMT2B CFHR3 C5AR2 OR4K13 TM2D2 CENPI CXCR1 IL12RB2 SFXN2 UBE2W SAMD15 NR4A3 SP7 SNX27 SLC19A1 SYK XYLT1 GRAMD1B ZNF268 PGD NHEJ1 CREBBP BTNL9 PEX10 PHETA2 MAP1LC3B AGK LSAMP ATP2A3 AP1G1 SUV39H2 KDM2B ZNF14 LIAS FAM20B MREG UGGT1 NAGS CHERP POGLUT1 TMEM266 LRRC49 BCL2L11 ZNF396 MGAT3 TMEM87A DGKI TPD52L2 SEPTIN8 GNB1L GK5 SDC1 MAPKAP1 TRAK2 BCL2L13 CANX TRMT2A CLEC2D CCDC93 B4GALNT2 HEMK1 CYB5A PRKN ATAT1 GPR35 RHOC ABCC5 TIMM8A USP53 AP2A2 CDY1 HECTD3 IFT38 ACP6 EPN1 PUS1 RMND1 PCLAF ITGAL BTG2 GPR26 ABAT MAPRE1 PCSK9 EFNB1 ZNF33A PPIH DHRS12 ZRANB2 ZNF770 RTL5 ALAD SMN2 RASGRP3 HOMER2 LRRC28 LRRC20 ELOVL3 ALDH4A1 SAP30BP MAP3K9 WNT7A PNMA6E EDARADD TNFAIP1 MEF2A RHOJ MYO1E INSR NCAPH CNGB1 SCRG1 VCAN P4HA3 BMP10 PLPPR5 KRI1 ATP8A2 PALS2 MRPL11 SPIN3 POU2F1 SOX13 SNRPD3 RBM10 PLG RNF135 MB21D2 LRIG1 MAPK10 CELSR3 NOL6 PYGO1 SLC15A2 TMEM184B ANKRD52 LGI3 RAB30 SORCS1 SEPTIN11 FGD4 SPG7 TCN2 CD180 CSTF3 DCLK2 RGPD8 VLDLR SULT2A1 NFIC LMX1B OPRM1 SORT1 NBN CCL4 DLG3 CCDC190 APLF RINL APOL6 VPS26A RPS6KA3 TMEM245 FLT1 TMEM154 TUBA8 USP22 DIPK1A ZNF300 KLHL34 WDR55 STMN4 RDM1 SH2D1B NDFIP1 ANKH ZNF431 SNIP1 C4orf33 SOX2 RAP1B SHISA7 DLC1 DOK7 PLEKHA8 IDNK RPS29 BCCIP RECQL5 POPDC3 SLC45A3 XRRA1 FYTTD1 RCL1 CIMAP3 TEAD2 RASAL3 ARMC6 ZNF507 RUNX1T1 SRP19 IPO9 GTPBP8 LIG3 C12orf43 IFIT5 CYFIP1 ELAVL4 SLC7A8 METTL2B JKAMP CRYZ TCF21 SAPCD2 FADS1 HIVEP2 ZNF320 TACC1 LRRC23 SLC45A4 MGAT1 TRERF1 PNPT1 TMC5 ZBTB20 SLC7A11 SND1 OR51L1 ANK1 SIDT1 WIZ TMEM106A LRRC8B TSEN54 SV2B NDUFAF7 SLC35B2 CENPS DPF3 AIDA TTBK2 ARIH2 MXD3 RNF222 SNX24 PLXNB1 ZNF555 SCNN1A NTSR1 SNAPC3 TMEM43 MED14 WNT3 ALPI ZCCHC10 MFAP4 DHODH RAB15 TAF8 MPRIP SIRT7 UBE2QL1 KNOP1 SNX19 CPNE3 MOCS1 TTC17 COL27A1 ALDH3A2 CNN3 CEP43 USP33 PDCD2 CTNNA3 ASB5 GLE1 CLMN ZNF791 RAB11FIP1 OLIG3 NDRG3 BRI3BP MKNK2 FECH SSPN IGF2R SLC1A4 MED20 NXPE3 PROM1 GPT2 EXOG FAM91A1 RNF227 ST3GAL3 SLA NCKAP1L LTO1 SEMA7A CHST12 OR4D1 TACR1 LYST TIMM50 THOC5 TNFSF4 BCL11B ZC3H12C CACNG5 PAG1 EVA1A GNPDA1 AKAP13 SYNE3 ZSCAN12 TMEM151B MIGA2 ADCY9 SIRPA ZDHHC7 PRRG4 RHBDL3 GOLM1 MUCL3 TSR1 TAF10 LRRC56 BMP6 DDX3X ANKRD22 INF2 TIGIT PRMT6 CCDC174 ARL4A TRARG1 SLC25A42 ATXN3 BAK1 ZNF229 AGO2 C8orf44-SGK3 KIAA0040 LASP1 EPC1 NKTR KRTAP5-7 PTPRN2 CCDC85B PYCR1 ADAM12 BRF1 XYLT2 DDR2 SFXN3 SNN NRG1 WASHC2A CYP4F8 HHLA1 MYBL1 KLHL27 CLEC5A JAKMIP2 TMCC1 KCNA2 PDGFA PCNX4 AGAP1 MUC21 SMARCC1 SLC28A2 PAX1 KIAA1210 ZFAND2A GABRR2 HEPACAM SACK1C ZDHHC20 POLR2D CMC1 SLC9A6 IVD SLC35G1 ADAM22 NDUFS1 SLC16A10 C19orf12 SH3TC2 ZBTB8B GJC1 DTWD1 DHRS7 PLEKHM1 DSTYK AGO4 UBN2 UBE2H C14orf180 DYRK1A SYNRG TMEM200B HAPLN3 GPSM1 FANCM P2RY1 KLHL7 FOXR2 GIMAP6 UBE2L5 BRS3 NFYA LRRC7 CPEB1 BCL2L15 CFAP300 PEDS1 ZNF677 GAN CALCOCO1 NOPCHAP1 LGALS8 ENC1 TMPRSS5 CRBN CTCF TFRC CDK5 SPTA1 NFASC TMC7 GPR180 LPAR1 ZC3H11A REEP2 RETN ZDHHC1 TUBGCP3 L2HGDH CREB3L2 ZNF621 STK39 TMED9 ZBTB24 TMCC3 MAP3K14 GFOD1 FRAT1 OLFML2A SAP30L SPECC1 PDCD7 BACH2 TRAPPC5 DOK2 ARRDC4 TAT HINFP UTP23 MIEF1 IL5RA ZNF737 ERMN IL13RA1 RAD51D LIMS1 OR9K2 CRY2 STAT3 SPRTN CYB561A3 NUMBL AMIGO1 MTMR12 MITF ABHD2 CIAO3 CDCP1 CDIN1 EXTL3 DUOXA1 HYCC2 GPRC5A ZNF74 IGF2 OR10H1 CARHSP1 PEAK1 MTF1 UBIAD1 DNMT3B DTNA FANCC SHISAL1 DNASE1L3 UEVLD TRAPPC13 FBXL17 CEP126 LRP10 FRMD6 POLR3D RERE BMPR1B NT5C1B-RDH14 VKORC1L1 PAWR POPDC2 COG5 BLOC1S5 ACE SSR1 AIG1 GPR107 ZNF747 DAB1 CPSF7 DIO3 KIAA1217 PAX5 UBR7 TNPO2 SLC26A2 PRR11 KIF1C TOM1 MOBP LRRC63 TSHZ3 RAB11FIP5 CRTAP LRRC2 TASOR MLEC ABCC9 HNF4A SMIM10L2B PFKFB1 CNPY1 RNGTT SCIMP DISP2 PGPEP1 SLC10A1 DCUN1D4 MAOB SLITRK6 IGFBPL1 ARHGAP40 C9orf72 KIAA1143 PTPN2 AKT2 RGPD4 CD83 OAS2 TOM1L2 MCPH1 GREM2 OCIAD2 HMOX2 EP400 NEDD4L OR5AS1 MMACHC SPIRE1 PRX TSTD3P TSEN15 IGF1R NEFM CNNM2 ADORA3 SLC6A6 LAMTOR3 CELF2 NET1 EGFR SELENOS NPHP3 NDST1 VWA8 APLNR TRAM2 KLHL30 GAPDH ABCG1 TF GLIS2 PDHX VCX3B DIRAS1 PYM1 RIMS3 ZBTB46 COX10 IHO1 ZNF276 COX18 DUSP19 GABRA2 SCN1A EIF2S2 DHDDS ZNF469 ADCY4 PRPF38B TBC1D7-LOC100130357 REL VIT ZNF570 ZNF831 GRN MARK2 CRTC1 VAV3 TPM3 HDAC4 SLC30A8 TTLL11 FBN1 SETD9 SYNCRIP KDM5C STOML1 ZNF595 SIX1 GXYLT1 ATCAY IL13 MBTD1 CPSF4 MTARC1 PHF24 ZNF99 HYCC1 VSIG4 KLHL8 DCBLD1 MBP GREM1 RNF43 TMEM127 MMGT1 PABIR3 UBR3 LGI2 SFTPB RSKR TOM1L1 C7orf57 RAB11A RELCH H3C6 GPRASP3 FOXJ2 IREB2 TMEM237 DCUN1D1 ZNF578 PLA2G2D INPPL1 VPS36 GRK5 UBXN4 PRDM1 GPRC5B OPA3 MTMR3 B4GAT1 PHF21A ANXA11 SLFN12L AP2B1 VAMP3 ACVR1C KCNJ9 PDE1C RPAP2 RNF121 RASSF2 GPR63 MAPDA ABCB8 KRT19 STX17 SLC31A1 OPALIN CELF1 SEC63 IGF2BP1 KCNK3 TMEM168 NT5DC1 NXT2 USP43 RBM12B STARD4 VDR DIXDC1 MYO1H NIPAL2 CERKL DNMT3A OTUD5 CRACR2A GFOD2 SLC9A3 KCNS1 ULK2 ANO9 SMN1 ARNT2 FAM229B ZNF134 LCN10 PIGC ADCY1 SCNM1 RIT1 ZNF585B SMUG1 KRABD3 YIPF4 MSL1 OR56A1 NFATC4 FLOT2 DDX51 TRAF1 BRAF RBPJ SRGAP3 PLEKHG2 TBC1D1 DNAJC27 TMEM18 ZNF442 SRPX2 LYN SLC35F1 CELF5 CEP78 KCND1 PITHD1 ETV6 CNGA2 SCYL3 SIGLEC1 SRGAP2 MESP2 ASTN2 TMEM74 PPCDC ATG9A LACC1 APCDD1L DCTN4 CEBPG LIN28A CCDC191 STOX2 KIAA0319L CD109 RAB3GAP2 EDAR RAB3A FGFR1 ABLIM1 FBXO24 CYP4B1 DNAJC24 FRK GPATCH11 MED29 AKNA TMEM51 SETD5 SLC37A2 IRF6 RC3H2 SLC9A8 NUDT19 IKZF3 TEF FLRT2 PABPN1L NR6A1 IL19 PCDHA10 PCDHA6 USF1 DPCD FAAP100 CCR7 SNX33 KIF24 ELMO1 CYP2A13 NOL7 OPN3 GSTM3 GRAP PRKAG1 EVI5L DAPK2 ERMP1 ZNF562 CIMIP5 ZNF200 MYOZ3 EIF3M MAFF RNF157 PIAS2 RAPGEFL1 ADAT1 ELOVL6 MAP2K7 GNG3 KCNQ3 PLEKHH1 STK11 DMBX1 CCDC80 EXTL1 HOXB6 MIDEAS THOC3 HSPB7 MTDH RAP2A OR6C6 CYRIB CAVIN1 PCSK5 LRRC57 IL21R CD63 MXRA5 ZNF251 UCHL5 PECAM1 MANEAL TRIOBP GP5 ATP1A2 YY2 RARA POLDIP3 ZDHHC18 ARID2 PRMT3 KLF5 CREB3L3 ASDURF G6PC2 BSPRY PPP1R3C PRSS16 GNB4 P2RY2 ZNF185 WNT4 AFAP1L1 GRIN2C CDC20B PDXDC1 NAB1 MTR FXN C7 HDIP1 IL20RA ZBTB17 ENHO TMOD3 ZNF705D PPP4R3A AQP5 ACP2 ANKRD44 VAV2 OR52A1 RPS6KA1 RASL12 TMEM278 SIRAL2 HBS1L FAR1 CLCN5 TLR6 PTPN14 XPO7 KRABD2 SSH2 SLC35F5 MFAP3L FNTA OR2F1 STIM1 TBC1D23 SEPTIN9 L1TD1 ASAH2B PTP4A1 MICOS10 CLDN19 APOC4 PARD6G PKLR RBBP4 MARCHF3 RAI14 AP1M1 ZNF248 TAF1 CLSPN ZNF879 SENP6 SRSF12 MRPS11 ARHGEF38 KCTD6 ZNF527 EPAS1 WNT2B HDDC3 PCDHGA2 RXFP1 EDEM1 PATJ NUMB PPP1R8 VPS41 HES7 PDGFD NUDT4 PPCS HMGCR SGK3 GEMIN5 GOLGA7 SLAMF1 KIAA0930 PTCD2 SMIM14 IBSP MEGF9 RGS4 LAMP2 ATP2B3 VSTM4 OR14J1 ANKIB1 DENND5B CARNMT1 PCDHAC1 MRPL52 TSC22D2 ZDHHC3 KIAA1328 DEF8 AARD ZNF837 SERPINB8 GPR39 TNFAIP8L2-SCNM1 PDPK1 EEF1AKMT2 MED9 ADGRL2 C2orf68 FAXC ZDHHC17 CACNA1I C1QA CEMIP ADAMTS6 HLX WNT9B MAPK9 KDM5D ZNF175 OXNAD1 PPP4R4 CHRNA7 ZNF544 KDELR2 IYD ZNF585A ZNF45 ARMC5 RASSF5 NIT2 AWAT2 AKAP7 GABRB2 NLGN4Y ZNF566 SLC6A11 PLAAT5 SDR42E1 PCDHA13 TMEM141 GAS7 IQCJ-SCHIP1 ZNF574 ABHD18 SLC44A1 CCNI2 KCND3 STRA6 CCDC186 OR2L5 SCN2B DDAH1 PRPSAP1 GVQW3 SPTLC3 CNIH4 CHST3 ICOSLG TNFRSF9 TLR8 SH3PXD2B SLC12A6 SLC35D1 SOD2 SERPINB12 SLC7A6 ST8SIA1 CLTB SSBP2 S100A14 ZNF486 ZNF235 GPR83 ZNF230 CDC14A CHL1 SERPINE3 ADGRL1 RBM12 TIPE3 MTCL2 NKAIN3 GTPBP1 CTLA4 MON1B FAHD1 AKR1C2 VSTM2A ZBTB7A PAQR6 OVCH1 TRDN EFNA4 MED28 ZNF766 TEKT1 FMN1 GRM5 KXD1 CAPN13 OR7A17 ACAD8 PHACTR1 POTEB3 OR2V1 GLUD2 SRCAP ZRANB3 ZNF365 SHROOM2 MBTPS2 TSC22D1 HIRIP3 HEG1 NFYB USP26 IRGQ ACO1 PGAP4 IL31RA APH1A RET CDH6 CACNB3 PPP1R12A MAP4K5 AMIGO3 ZCCHC8 MTO1 OLIG1 ZNF548 TAB2 TNIK CES4A ZNG1A CASP10 PANK1 PHF6 VOPP1 IRF4 BOC PLXNA2 RADIL NDRG4 ARSD MICALL1 ZSCAN20 LNPK ZNF280B PTPRJ KLHDC8A CDC25A HRK ENTPD5 KDM4B STRADA BAP1 USP9X TAOK1 RTL6 SCHIP1 LRP8 SLC47A2 STK16 NEURL1B AIF1L CD3D MTAP ANKRD53 FAM227A SH3RF3 TUBGCP4 MTERF1 TMEM37 MFSD1 FIGNL2 USO1 DNAJC22 ZC3H6 CTCFL POLH ZMAT3 RUFY2 IGFBP5 KCNK10 F13A1 NEIL1 MRPL57 CHML OR4K2 DNPEP RDH10 DNAJC8 UBXN10 SGSM1 DYNLT5 TNFRSF10B SATB2 MXRA7 SLFN5 S1PR1 PTPN4 RNF38 FAM204A GNAL ITGAX MSX2 DNASE1L1 OPRK1 CEP164 KCTD11 TIMM13 TRIM56 PHYHIPL CDY1B GNL1 ZNF583 TMPRSS11D KNSTRN RREB1 KCTD3 GCC2 SOX18 FBXO44 FBXO40 FIGN CTTNBP2NL KRR1 TRPM8 FOXN4 ZNF69 RGS6 CHSY1 TSHZ1 RHOA TOP3B SAMD8 SLC24A4 KCNJ15 CMKLR2 BRWD1 TLK2 NEMP2 WDR64 CDCA5 NTM ATF7IP2 CD59 NLGN4X FAM219B REPIN1 FGF12 ZNF726 DOT1L MMP13 PCDH7 TRAK1 FAM120AOS ZKSCAN1 FOXL1 WFIKKN2 SRL TMEM143 SH3BGRL2 NDOR1 ZBTB8A PABIR2 MRPS12 UCP3 RAB11FIP2 NCK2 BCL9 CIMAP2 GRK1 RFLNB CMC2 ZNF502 HNRNPA3 COA1 PCDHA4 CTSF SYT11 NDRG2 NR2C2 PHF8 PLS3 CD164L2 GJA4 TRPM3 CNTN6 CCDC149 CAND2 DCAF5 C10orf67 PIN1 CCDC169 PKNOX1 APLN TMEM255B C9orf78 HOXD8 KLHL11 KMO CSNK1A1 USP1 TTC21B TOP3A CISH RNF217 ETV3L TRDMT1 NFIA PIGR PFKFB3 DACH1 MAX WDR73 TP53I11 ARMCX6 CCDC90B EEF1AKMT4-ECE2 NUP98 FLT4 RPS15A RAD23B SLC37A3 RNF122 ZNF705G PTGER4 FAM234B DICER1 SAMD4B DSN1 DIS3 NPAS4 PDE12 STRN MYCBP PODXL MRE11 IPCEF1 CFAP61 GNG12 ZBTB16 VWC2 DSC1 VHL LFNG ZNF534 SHPK PADI2 PSMF1 ABCC4 BTBD9 TBX15 NHLRC3 ZC3H12D HRH3 RUBCNL SNCA ARHGDIA RSPO1 CENPC CES3 CCND3 ERC1 NIBAN1 SPTSSA PRICKLE1 OTUD3 ZBTB37 ZSCAN31 ZNF571 USP15 MLLT6 DPH5 PIK3CG WASHC2C RRS1 KCNQ2 ZNRF4 FIBIN ZDHHC15 SCN4B KCNAB2 FMNL3 ZNF101 ECE2 FAM3D ZNF366 SIRT1 PHKA1 COBL FKTN RYK EVX2 ACBD5 CIAPIN1 ESR2 CALCR SLC30A6 SP3 IRAK4 MMP16 GFRA1 MANBA ZC3H14 ITPKB TSPAN31 CXCL12 KCNK9 ZNF316 FREM2 PCDHA7 ELOA AJUBA AKAP8 GRHL2 GLYCTK EGR3 SUN2 NMRK2 TMPPE ASAH2 EPB41 DISC1 CYB561 GPRIN3 RAB44 RRP1B EEF1A1 NDUFB8 RAB10 GLP1R PRTG TMEM63C SYNJ2BP POLL SALL2 NDE1 CHRM3 ST18 CCDC137 SCN8A GDNF OAS3 RCSD1 ZFP41 ST8SIA5 GATA2 IL17RD THEM5 THBS1 SRPK2 THRB SACK1F SLC25A47 TRIM7 HYPK HRH4 NADK MPZL1 LAMTOR4 GALR1 PPP3CB DHX37 PSME3 SLC25A3 HCFC1 NRBF2 ZNF383 ELAPOR1 SLC11A2 CHRNB2 NAA30 RAB3D MTCL3 TNFSF14 PNMA5 MLYCD EIF2B2 FHAD1 MYC SDHC EVI2B SGCZ RAB39B DCPS SCAI ZBTB25 NXPH1 ZFP14 GTF2H2C CFAP90 TOR1A CDHR3 QDPR MEIS3 ASB8 MAGOHB RAB5B ERBIN LILRA2 ARHGEF3 TRPM7 FBXL19 NECAP2 DUSP21 ZG16 TMEM231 RAD54B TEN1 SLC4A7 ARHGEF16 HAS3 LOXL2 RRP8 KCNK12 SNX10 TRIP12 LIN28B ZFP28 PACC1 STAG2 ZNF496 ENAH DENND2C INSL3 SHE ULK3 OSBPL8 LAMA2 MVK ODAD4 URB1 PGRMC2 ZNHIT6 ZBTB39 DTL TMEM9B SHISA9 POGLUT3 MAP2K4 RAB43 POLR1B ASB1 CDON SYNPO UCN2 PRAC2 DNAJC10 SEC22A PDE11A OR10A2 POLDIP2 NIPSNAP3B PCGF2 TCF4 OTUB2 FAM237B ZC3H8 CUL4A GALNT16 EOLA2 ZBED11 PPP6R2 FOSL1 DMTF1 CALM1 ELP4 TRIB3 GSG1L2 CYP20A1 PPM1K DR1 IL12RB1 TM4SF18 PRPF3 PARS2 WSB1 CAMKV MEGF6 RBM28 SPIDR LDAF1 FBXL22 SAT2 ZNF785 ATXN1 SLC4A8 KLHL3 POTEM GFAP MEF2C CORO2A LMOD1 TOR1AIP2 STK10 PNPLA1 HDHD2 DMP1 HOXC5 LIN52 MAP3K2 XRN1 CASP2 TCOF1 SYT9 SLC9A7 ZNF263 PNMA3 NEFH POPDC1 NXF1 C1orf50 ZDHHC21 BCL11A KCNMA1 OR51D1 GATAD1 FAM13B B3GALT5 FAM161B AOC3 DCTPP1 SUPT20HL1 RHOBTB3 HNRNPA0 TUB CDV3 CST9 ESR1 CCDC125 C6orf62 NXPE1 DYRK3 BDKRB2 FAH LRP2BP ADI1 LOC102723996 SLC13A3 ADAM19 CD8B GTF2H3 FAM78B HTR2A STING1 PNMA6F LYRM2 ADAM11 ICA1L POTED MAPK4 NFATC1 KMT5B RTL8A TMEM14B DPP8 PTPN1 IL34 RNF150 DGKB SHC3 PTPN3 VASH1 STARD7 PAQR8 LIMA1 VCPIP1 TMEM235 ESRRB SLC35A3 DRP2 GPR156 STEEP1 SEC14L4 CUL4B INTS6 FDFT1 TMEM248 GBX1 GAREM1 TMEM59 SEPHS1 NRSN1 CAMK2B SRGAP2C HOPX DDX18 YOD1 CADM1 DDX46 TMEM79 DHX33 VCX3A BEND7 SLC25A27 EEIG1 SHISA6 MTA3 NUFIP1 SZRD1 KCNB1 UBE2G2 SLC2A4 TARDBP DRG1 RIMKLA KCNJ6 MBNL3 PCDH11X KIRREL1 RPAIN RPRM UBE2J1 SLIT3 GBGT1 U2SURP
